Gene lists read by software from the paper's tables and supplementary files (Rummagene). Names were converted to human gene symbols, whatever the organism studied; row order is not kept.

Genes (6): MMP9 SDCBP2 TIMP4 MMP3 GDF15 MMP2
Column: Data_Sheet_1.docx-1-Male; Data_Sheet_1.docx-2-Proteins; fcvm-09-982871.nxml--Unnamed_0
Caption: as compared to those without co-existing AF. Correlations between the proteins are shown in **Supplementary Table 1**  Click here for additional data file

Genes (5): TIMP4 MMP9 MMP3 GDF15 MMP2
Column: Data_Sheet_1.docx-3-Mortality; fcvm-09-982871.nxml--Mortality
Caption: as compared to those without co-existing AF. Correlations between the proteins are shown in **Supplementary Table 1**  Click here for additional data file

Paper: PMC9626526
